Paper: PMC10357120
Gene lists read by software from the paper's tables and supplementary files (Rummagene). Names were converted to human gene symbols, whatever the organism studied; row order is not kept.

Column: adr-7-adr220081-s001.pdf-9-Name
Caption: missing values. A summary of each participant’s clinical and socio-demographic factors is reported in **Supplementary Table 1A–C**  Supplementary Material  Click here for additional data file
Genes (9): ATF6, FLI1, HNF4A, IRF4, IRF5, MECOM, TP53, TWIST2, ZXDC
